Paper: PMC9299953
Gene lists read by software from the paper's tables and supplementary files (Rummagene). Names were converted to human gene symbols, whatever the organism studied; row order is not kept.

Column: fonc-12-879405.nxml--id
Caption: showed significant survival advantages in their corresponding low expression groups ( Figures 2A–S and **Table 1**)  Analysis of 23 m6A regulatory factors through univariate Cox regressionMETTL3METTL14METTL16WTAPVIRMAZC3H13RBM15RBM15BYTHDC1YTHDC2YTHDF1YTHDF2YTHDF3HNRNPCFMR1LRPPRCHNRNPA2B1IGFBP1IGFBP2IGFBP3RBMXFTOALKBH5
Genes (23): ALKBH5, FMR1, FTO, HNRNPA2B1, HNRNPC, IGFBP1, IGFBP2, IGFBP3, LRPPRC, METTL14, METTL16, METTL3, RBM15, RBM15B, RBMX, VIRMA, WTAP, YTHDC1, YTHDC2, YTHDF1, YTHDF2, YTHDF3, ZC3H13
